Paper: PMC8505696
Gene lists read by software from the paper's tables and supplementary files (Rummagene). Names were converted to human gene symbols, whatever the organism studied; row order is not kept.

Column: Table_7.XLSX-4_miRNA_target_gene-Supplementary_Table_7--39_potential_key_genes
Caption: found that miR-146a-5p and miR-877-5p could potentially regulate the expression of 39 key genes (**Supplementary Table 7**)  Click here for additional data file
Genes (21): FOXM1, EID1, HSD11B1, SKIL, COL6A3, LPCAT2, KIAA0930, MAT1A, CASK, AOX1, CNP, BAMBI, SRPX2, TPST2, CLTC, TP53INP2, ORAI1, RALBP1, TWF2, LRRC15, PDPN

Column: Table_5.XLSX-TargetScan7-Supplementary_Table_5--potential_target_mRNA_genes_for_miR-877-5p_from_TargetSan7_2
Caption: Subsequently, we predicted downstream target genes of miRNAs (miR-146a-**5**)  Click here for additional data file
Genes (128): TSPAN6, ZNF280C, IL1RAPL1, RNF152, TMED7, ORAI1, PRMT6, RFTN2, SRPX2, PLEKHG3, HOXB8, FRMD3, BAMBI, SNX30, MTDH, CYP46A1, KRAS, KRTAP4-9, NMNAT2, NCOR1, ADAMTSL1, SHISA6, WDR7, SHB, SESN3, FXR2, DCX, CBFA2T3, HNRNPC, ZBTB20, MCAM, TWF2, ANKFY1, WWC1, DHTKD1, YLPM1, CSNK1G3, SHISA9, PBRM1, PDPN, ATP2B1, NRK, TP53INP2, SLCO3A1, SYT7, KIAA0930, FKBP5, COL6A3, FAM204A, SLC38A9, SKIL, MAT1A, TENT2, YPEL2, SIGLEC5, VPS41, EID1, LIAS, PLPP3, MTHFD1L, PDHB, KIF6, XKRX, CAPN7, FAM167A, DCAF12, DTWD2, NR4A3, CCN5, ISX, SORBS3, ELOA, BEND6, COX20, KLHL24, HAND2, ARHGAP19, PALM2AKAP2, PLCE1, PRDM4, OTOF, PLEKHA3, KAT7, METTL22, DNMT3A, PFKM, FSD1L, SAP30L, LPCAT2, HSD11B1, CDKN1B, CDC40, UBN2, ORC2, IGF2BP2, RALBP1, USP46, KDM5C, CNP, ZC3H6, TCEANC2, SYNCRIP, SBNO1, AAK1, CBL, VLDLR, ATXN1L, ZNF174, FOXP4, ZNF827, SCN3A, BAZ2B, KATNBL1, RELCH, AOX1, EIF1AX, WTIP, TPST2, CD248, NEBL, PROSER2, FOXM1, ELF1, POLH, DPY19L3, CLTC, TMCC2, KLHL18

Column: Table_4.XLSX-TargetScan7-Supplementary_Table_4--potential_target_mRNA_genes_for_miR-146a-5p_from_TargetScan_7_2
Caption: We obtained 152 and 131 potential target mRNA genes for miR-146a-5p and miR-877-5p, respectively (**Supplementary Tables 4**)  Click here for additional data file
Genes (279): STK40, HNRNPD, CLCN6, KDM2B, DNAJB14, RNF4, TMEM200C, OSTN, MFHAS1, ZBTB26, SYT1, CARD10, STC1, CDKN2AIP, SYT13, SACK1F, FLOT2, SETD9, SMARCA5, ACKR2, CELF1, ZBTB8B, LRRC8B, PER1, PSMA4, GPR75, TMEM216, SH3GL2, MIMS1, EIF5A2, AAK1, ATG7, TDRKH, TMEM120B, EHF, ZDHHC13, MYBL1, FRYL, NF2, DDX49, SRRM4, USP44, BNC1, PM20D2, KLF7, PTPRA, PRX, RRAGD, VASN, RPAP2, TRAF6, RNF32, KCND3, MARCHF6, GOSR1, FZD1, STRBP, CRNKL1, RCSD1, ESYT2, ERBB4, GATD3, CD80, MYLK3, C17orf75, WDR12, CD3D, C17orf78, BCORL1, ADAM19, ZNF37A, LSM11, CELF3, HSPA4L, ERLEC1, ATP5MF-PTCD1, MARK1, SNX22, SCN3B, NAIF1, GDNF, RIMS2, ZNF367, HIC2, FMO2, LIN28A, KMT2D, NUDT17, DNAJC14, CDON, RABGAP1, WWC2, TM9SF2, PDF, TCF21, DENND2B, QKI, SRRD, PRELID2, GRSF1, POLR3H, TLCD5, HIPK3, NRP2, IGF2R, RUFY1, TBC1D20, SIAH2, ZNF532, PDZD8, TANC2, STAU2, CDC14A, NOVA1, SGIP1, SLC10A3, ABL2, TLCD2, PBX2, MAPT, EDNRB, BTG2, AFAP1L2, NSD1, TMEM33, NRAS, CDS1, SOX5, NPAS4, GALNT10, GLYATL3, DUSP16, ARMH3, FBXO28, PDE7A, SLC2A3, VAT1, ROBO1, GMPS, GRID1, ARMC8, DYNLL2, MTDH, RPS15, RUNX1T1, SPRY3, SAMD8, LFNG, GABPA, RARB, KCMF1, SP8, IST1, GINM1, CAMSAP1, IMPA2, SORT1, MMP16, GPBP1, DLGAP2, SRSF12, ZNRF2, DGKG, ZNF652, TAF9B, MOSMO, MAN1C1, ZSCAN29, LRP2, UNC5D, ZNRF3, ZNF512B, ZFYVE1, PNKP, COG8, JAZF1, USP47, KPNA6, PRCP, LRRC15, SLC2A14, VPS52, HAPSTR1, ARLN, SLC66A2, IGSF1, CCDC6, KCTD15, RPA3, VTI1B, STXBP6, BRD4, UBA6, GATA6, MED1, TNIK, REL, PTGFRN, POLH, NUCKS1, SEMA3G, PRKAA2, WASF2, LCOR, APPL1, FBXW2, PHOX2B, DCAF12, BMPR1A, TTL, ERI2, SMTNL2, PGK1, RFX7, SCN1A, CRB3, AMN, LAYN, SLCO3A1, DDHD1, CALHM5, SEC23IP, PIK3CB, NUMB, NFATC2, GRK5, FAM169A, PTCD1, MYO6, CNTFR, STRN, USP3, SLITRK3, DNPEP, GGA2, LCP2, PIP5K1B, PPP1R11, ZBTB2, PPP1R3B, SLC19A3, NEMP1, BAG1, SMAD4, MYT1, RFTN2, EIF4G2, DNAL1, LTB, UBE2W, ZC3H6, KCNK10, RIPOR2, GNL1, ACER3, KBTBD4, HEYL, PDHB, CELF2, RCAN1, ACYP2, XIAP, CASK, ZNF148, POU3F2, KIF26B, MYO5A, RNASEL, SBSPON, IRAK1, IKZF3, WASF3, SPI1, SLC39A1, BEND4, XKR4, TASOR, KIF24, CCNJ

Column: Table_9.XLSX-Sheet1-Supplementary_Table_9_11_potential_key_target_mRNAs
Caption: potential miRNA target genes (Figure 7H). Finally, we obtained 11 potential key target genes (**Supplementary Table 9**)  Click here for additional data file
Genes (11): SPI1, LPCAT2, PSMA4, GALNT10, PGK1, RPA3, SLCO3A1, CLTC, NRP2, SLC39A1, ZNF532

Column: Table_6.XLSX-GEPIA-Supplementary_Table_6--_2565_upregulated_significant_DEGs_in_pancreatic_cancer_from_Gene_Expression_Profiling_Interactive_Analysis_GEPIA
Caption: Next, we identified a total of 2565 significantly upregulated DEGs in PDAC from GEPIA (**Supplementary Table 6**)  Click here for additional data file
Genes (2301): LY75, EPHA2, H2AC25, CTNNB1, AMY2A, HOXB6, A2M, MMP10, PON2, SLC52A3, RALBP1, SMIM29, NNMT, CYTIP, STK38, PLSCR1, AGT, BRSK2, PPIC, ANGPTL2, ATP2C2, GADD45A, PLPP2, HPGD, RHOC, CCL18, SPDEF, SRI, CSF2RA, TNS4, FXYD5, SKA2, ARPC1B, PBXIP1, PDGFC, PYGL, MARCKSL1, GPRC5A, SLC25A24, HOMER3, ISLR, DEGS1, RIC3, OPN3, PARP3, HCFC1R1, LITAF, MAFB, PRXL2B, APOBEC1, SLC44A1, VAMP5, GPR137B, B4GALT5, SFTA2, AP2M1, SPON1, QSOX1, STX7, SELL, PGAM1, BCAS4, MEI1, HENMT1, PTHLH, C1QTNF6, SYT8, ELOC, ANXA8L1, F11, BNIP3, RUNX2, IFI35, GLMP, STING1, PTTG1IP, SLC16A12, BAX, ABRACL, TMC7, STX1A, ZG16B, AP1M2, PLEKHO2, ECT2, RAB23, RTL8A, CHAD, ADGRE5, ERN2, CIDEC, MTMR11, HJURP, SPAG5, HK2, PRDX5, PPP1R14D, EPB41L4B, CTNNA1, AMN, RACGAP1, PNP, PI3, PLXNC1, PTK7, ARF3, ZWINT, GPX1, CLIC3, SACK1A, PSMA4, TOX3, TOP2A, WFDC3, POFUT4, PTPRH, LDAF1, STS, EFNA3, PPP1CB, SACK1D, IKBIP, GUCA1C, CD82, ACSL3, DACT1, TMEM200A, LAMB3, FHL2, SPRING1, CRYBG2, VPS35, SPTSSA, OSCAR, CTHRC1, RAI14, STMN1, EDIL3, ANXA1, TMEM54, ITGA5, WNT7A, CDCP1, ARHGAP42, NFKBIE, CAPZA2, LAMC1, CDH13, SUGCT, PTGR1, KIF1A, PLOD1, MNMIP1, CDR2L, CXCL16, INF2, CRTAP, HCST, UNC13D, FIBIN, CTSO, CDC42EP3, EVPL, DDAH2, TMEM45B, IFITM3, H2AC18, ABCG1, MYO1D, GNS, ARF6, CENPK, PDLIM2, SELPLG, BOLA2, CCN4, PLEKHG2, CRACD, NDRG1, FN1, CCND3, MDFI, DDR2, TACC3, LASP1, DPYSL2, TSPAN14, AKR1B10, CFI, ASF1B, CPNE2, APOL6, NKIRAS2, CCDC88B, GEM, ATP2C1, MOB1A, RGS5, TMBIM4, RFTN1, NDE1, TMEM171, CCNB1, TM2D2, TMEM132A, FOLR2, CD3D, CRIP1, CARHSP1, IGFBP6, PTPA, HACD3, MARCO, HDGFL3, GBP2, MUC13, BCL7C, AIG1, PRR15, PYGB, DHRS9, CD7, PROC, CD4, CD59, POGLUT3, PIGS, MGAT3, CBR1, DUSP7, TM4SF1, TNFAIP6, ADAP1, CTDSPL, KRT8, RNF186, SLC16A5, SSPN, GALNT1, C5AR1, UBQLN2, PDLIM1, CDKN2B, CCDC74A, AQP12B, GALE, HSD17B2, MMP2, FNDC10, PGGHG, COL12A1, TM4SF4, STEAP1, MAD1L1, CERS6, MST1R, PNLIPRP1, SLC67A1, VSTM4, RBMS1, NUCB1, YWHAG, FXYD3, HTRA3, FAM20C, CALHM6, CTSE, SLC7A5, MET, CEBPB, HVCN1, GAS7, FKBP10, IGSF6, LAIR1, ALYREF, S100A11, GSN, CALML4, FUT6, LSP1, BNIP5, DCN, MCM6, CPD, NUSAP1, XXYLT1, LIMD2, KIF2C, FBXO34, MAGED4, DENND2D, OSTF1, TEAD3, PAQR8, CD48, ARL6IP5, CENPW, RNASET2, MLLT3, DHCR7, DOK5, C1GALT1, MFNG, MS4A7, PTGS1, PTAFR, HSBP1, NSDHL, PTMS, APP, SOCS3, MYL6B, NECAP2, IFNGR2, IFI44L, MGST3, EHD1, PARVG, COMP, PANX1, PPP1R14C, BATF, LRRC42, MMP28, SLC16A1, CTXN1, FGL1, GPR68, UBAC2, DLGAP5, JAM3, PSMA5, GLT8D2, SPINK4, MELK, ERP27, CHST14, CLIC1, TREM1, NT5E, ACP5, ITGBL1, SCP2, DHCR24, PHF23, TRIM14, USP18, ATP5F1E, TRIM22, ITGA3, ASAH1, AHNAK2, BASP1, WFDC2, KLF5, TMEM176B, ZDHHC3, FEZ2, TRNP1, CES1, BAIAP2L2, AEBP1, TRIM47, ANPEP, SH3BGRL3, SPN, MAPK3, ATP6AP2, LRCH1, CTSH, TICAM1, SLC24A3, CHMP5, PRDM1, PLCD3, RCSD1, SLC6A6, RTN4, PDCL3, TUBB, CEP170, PIEZO1, ALAS1, LIPA, CDCA3, OCIAD2, ST14, CRIP2, TYMP, LOX, TMEM52, KLF16, PFKFB3, PDE4C, TMEM123, VIPR2, TYROBP, CAPZB, RFLNA, KRT7, SH3PXD2A, RBM42, RHOA, JPT1, PIK3IP1, HLA-F, RASGEF1B, IFT172, WDR54, AKR1C3, MARVELD1, PSMC2, CNIH4, MFAP5, DYNLT3, ENC1, SRP14, ERAP2, PRR13, HDGF, CTSA, AURKB, AOC3, RHOH, GPBAR1, SPTAN1, CXCL10, PLEKHO1, PLAC8, TAX1BP3, C1QC, GSTA2, OAS1, GDA, ITSN1, IGFBP5, CRISP3, ANO1, ISG20, IER5, CLDN2, CAST, NREP, IGLL5, COL10A1, CSDC2, TIMP2, EPS8L1, TTC9, OASL, IRF8, CTSB, CSTA, F5, IFITM1, F2R, CD58, MYOF, FBXO32, SMS, TRIB1, SERTAD1, IFIT2, PLA2G1B, LTB, CKS2, TPM3, XRCC4, PFDN1, LMO4, BLACAT1, GIMAP2, AQP12A, SERPINE2, ITGB2, FOXL1, BAK1, CHMP4B, UHRF1, KLK8, PHGR1, TNFAIP2, SHISA2, PTPRCAP, MLF1, ZYX, CYRIB, FLNA, AMY2B, VASP, CCDC71L, CD300LF, CCND1, ITGB6, CASP3, LCP2, SLC16A3, PGM2, AREG, DUSP5, C1QB, SH3BGRL, CAMK2D, DDA1, MRPS35, TNFSF13, MXRA5, BSG, VGLL1, FPR3, THOC3, TJP3, PIGY, CYSTM1, F2RL2, CD37, ADH1C, DCBLD2, PARP4, SARNP, SVBP, TFAP2A, ITGAM, SERINC5, N4BP1, PPIA, PALM2AKAP2, DCTPP1, APOL2, S100A16, FADS2, ARL15, ATP6V1G1, SLC9A1, MCUB, RGS19, ADAM8, WAS, SPECC1, ABHD17C, ARL4D, SPRR1B, TFDP1, CTRB1, MUC1, TROAP, IRF7, KPNA2, MUC16, COXFA4L3, SLC44A4, GDPD3, FOSL1, FSCN1, TK1, ACTR3, ICAM2, GBP1, RHOF, PRSS22, LY6E, FSTL1, GOLGA8B, CAPN2, CYB5R2, CPZ, CYP4F3, ST6GALNAC1, SLC39A11, S100A2, TSPAN8, ENPP2, CHIC2, UNC5B, TFF3, LIMK1, CST6, LGALS9, SNRPB2, PALLD, SMOX, SDC1, GALNT5, STK10, CCN1, ADAM9, KIF3C, RAB7A, SAPCD2, CXCR4, AP2B1, TSPAN15, PTGFRN, PLEK2, ERBB2, EHD2, RARA, PML, GPR35, FGL2, SMAD7, PPP1R13L, SLC38A3, EGLN3, FLNB, MYO1A, ADA2, DYRK2, FCGR2A, DHFR, LST1, ZNF703, SNRPG, RGS3, MMD, ARHGAP23, SYNDIG1, HSD11B1, MAD2L1, SASH3, RASAL1, DYNLRB1, SUSD2, FANCA, TPSAB1, SMAGP, EVI2B, COPS8, CTNNBL1, CRIM1, LAT2, CRISPLD2, C12orf75, CYBA, PEA15, F2RL1, PTGS2, PMAIP1, DPY19L1, GABRP, TGM2, F11R, OAS3, RENBP, ADGRG6, TMSB10, ANTXR2, DUOXA2, VCL, IFI16, TWSG1, KLK7, PPL, PDE1A, E2F3, EPHA4, MKI67, DOCK11, PTF1A, TGFBR1, HLA-DRB5, CA9, IRF1, MLPH, KCTD5, HK1, RGS16, MGST2, CLCF1, CDT1, PITX1, PELO, OSBPL10, BOLA2B, PSMB9, PTPN9, ABR, CALB2, ANTXR1, HLA-DQB1, FCGR1A, SUMO2, GPX8, SLC2A1, CDA, PSME1, LGALS3, CEL, APOC1, MYL6, MUC4, PRELID3B, TGFB1I1, CCL17, HOPX, HOXB7, LOC102724971, SEL1L3, SIRPA, TIMP1, MYO1E, CALHM2, SEC14L2, CARD11, KRT17, ITPR3, CCL4, ADHFE1, MYD88, AOX1, C3AR1, ESM1, CKAP2, B3GALT4, ARFIP1, DPP3, CEACAM6, ARPC5L, EMP1, BCR, PAFAH1B3, UCP2, CYGB, UBE2N, SELP, ENO2, HS3ST1, NPTN, MXD1, DNASE1L1, PHLDA1, PRNP, CDKN3, CTRC, TSHZ2, ARHGDIB, LEMD1, E2F1, TYMS, PLS1, JUNB, PDPN, MYO7B, ARHGEF2, G0S2, SPRY4, CLDN18, ACSL4, DUSP6, B3GNT9, FRZB, MAFF, LXN, SULF2, ALDH1A3, TRIM31, B3GNT5, MKNK1, EMILIN2, INPP5D, CANT1, APCDD1, CSNK1A1, CDK1, ANXA13, ETS2, ITGB4, CCL19, SLC39A4, PLK1, HSD11B2, NKG7, VOPP1, PRELP, MGLL, COMT, ENTPD1, ENO1, ASPH, SPSB4, AKAP12, COX7B, ANKH, ELK3, APLNR, IRF6, DUOX2, CD14, IFI30, SCARA3, HFE, TRIM16, G3BP2, CENPU, ADGRF1, IQGAP3, C19orf33, FAM3D, MGAT4B, ATP2B4, SPATS2L, CLDN11, SMYD3, NCKAP1L, KIAA0930, FOS, PDZK1IP1, PROS1, HTATIP2, LRRC15, RAB5IF, AQP5, KLF4, VCAM1, LMO7, VAMP3, PLAUR, SLC9B2, POGLUT2, MMP12, ETV1, EGF, LRRC8A, EBP, SAA1, PCDH7, LMO2, CSK, SNRPD3, CD93, CD83, FOXM1, IL2RG, CAMK2N1, MALL, LY96, MUC5B, TPM2, NAPRT, STMN2, PCSK6, SPINT2, NMU, CNN1, CBFB, NCOR2, GLA, TP53INP2, HLA-C, CTSC, NBDY, HLA-DPB1, VGLL4, PSME2, PRAF2, TRAPPC2B, COL11A1, CCL24, OAT, GNB1, CARD19, HSPH1, COX6B1, ASPHD2, WDR1, SAMD9L, MICAL2, VSIR, ATP1B3, HIC1, TCN2, UPP1, PROM1, LGALS3BP, PSCA, C5orf46, SERPINB2, SHROOM3, HSPA1A, IGFL2, DNTTIP1, FADD, PRTFDC1, MRPL17, CCDC51, BCL2L1, EPB41L1, CYP4F12, POSTN, PTPN6, RASSF2, MAF, RHBDL2, SLC1A1, RALA, EFNB2, TUBA4A, CYBRD1, ELF3, FUCA1, KDELR3, FBN1, GBP3, ALB, S100A10, RAB25, CYP2C18, APOBEC3C, SIPA1L2, GJA1, RAMP2, CRP, UGT1A6, MRPL28, VSIG4, LUM, RRAD, LAMA3, EGLN2, ZDHHC20, RNF19B, CDCA5, LIF, POMP, INPP4B, CDCA7, PERP, TEDC1, TIMP3, CNP, C2, SLC6A14, RAD51, ALDH3B1, SH3BP1, ID1, SRD5A3, EXOC3L4, CDC42, IFI27L2, LCP1, CLPS, MSN, MACROH2A2, MS4A8, PHF19, OXCT1, RALY, MX2, RPS6KA4, FZD7, ANXA11, BMPR2, TAGLN, PEDS1, MYADM, MT1G, CD27, BCAS1, ARMC9, SLC15A3, BAIAP2, RAB8B, P3H1, LOXL1, IFI6, HLA-B, STAT1, C1orf21, TXNRD1, TNFRSF21, CEP55, HSPG2, ATP1B1, RTP4, UBE2T, PTPN12, ADTRP, CLDN23, PCNA, KLK10, ENDOD1, ACTN4, CEMIP, PLIN3, TSPAN18, SPA17, CNTN1, P4HA1, ETV4, AK1, REG3G, CLIC4, ITGAX, SLC43A2, RPL26L1, DBI, PECAM1, PM20D1, FAM114A1, OR2I1, IL1RAP, PIGR, CELA2B, TPST2, MFAP4, PLA2G10, GNAI1, BCAR3, PLEKHG6, SAT1, DPYSL3, LTBP2, HSH2D, MUC5AC, HSPA1B, RBPJL, IGFN1, CIMAP1B, TRPV6, FOSL2, IL22RA1, DBN1, KLK1, FSTL3, EFNA5, JCHAIN, MMP23B, RBM8A, CALR, PCLAF, GLRX, ADAMTS2, MMP19, KLK6, COL6A2, PMP22, PPARG, PCDHGC3, SLC39A5, TNFRSF1B, NAALADL1, TRIM29, STK38L, HMCES, BLVRA, TNFSF10, LCK, IRAK2, HLA-DQA1, BIK, RBM20, IFITM2, WNT7B, APOC2, LRFN4, PSMB2, FDCSP, ALKAL2, THEMIS2, FKBP7, SAE1, SNRPD2, PAK3, FLNC, PXDC1, NBL1, LGALS1, PDLIM7, GNA13, SOWAHC, KCTD12, PAK2, ACTA2, DYNLL1, PI4K2A, NTPCR, AHNAK, FHL3, SPINK1, SLPI, ANP32A, F13A1, CDH17, CDH3, SH3RF1, PSMD1, HLA-DMB, MATN2, PPP3CA, SGCB, ORAI2, IGFBP3, CMIP, IDO1, GMFG, TFF1, CCL20, MUC12, TMEM184B, DAPP1, RAC1, PKIG, EHBP1L1, TRIM50, KRT23, KEAP1, EPS8, ODAM, TSPAN3, P3H3, EID1, LRRFIP1, PLS3, SLC43A1, PGA3, BUD31, TMEM150B, CD163L1, CLPSL1, MFAP2, ARHGAP1, PLEKHB2, SSC5D, PPP6R1, ATP4A, ACTG2, SH3BP5, TPRG1, CST7, OLR1, RUNX1, MYEOV, P3H2, A4GALT, FUT2, BICD1, IER5L, DOK2, KCTD10, SACK1E, RHPN2, SNCG, ABI2, SPRED1, S100A6, RSAD2, SKAP2, NLRC5, CXCL5, CIITA, KLHL5, CFL1, NOP10, DNAJC15, IQGAP1, LSM4, THBS1, VSIG1, GCNT3, TMEM33, CPA4, C1R, GZMA, ORMDL2, SEC23A, RBX1, LMNA, TPBG, UBALD2, HBEGF, COL6A1, COL8A2, CHSY1, ZBTB7C, B2M, MPEG1, CALCRL, ARPC5, CKMT1B, RELT, CPXM1, PTGES, PLAU, GJB2, TMEM158, RAN, C1QA, GNAI2, PTK6, HCLS1, H2AC19, SCCPDH, APOBR, CGB5, TSPAN1, RPN1, CFB, SPOCK1, CCNA2, GJB4, IL7R, RARG, HLX, MCM2, MCU, H2BC5, CCNB2, VNN1, ARL4A, BEGAIN, NINJ2, PRSS2, PHLDA2, SORL1, CXCR5, GNMT, GM2A, CD2, MPZL2, SLAMF7, SERPINH1, SUMO3, B4GALNT3, COLGALT1, FA2H, LYN, SLC22A31, TUBA1A, UBE2L6, EEIG2, ADAM10, ZFP36, SNRPD1, AFAP1, POR, SDCBP, GNG2, OSBPL3, ADGRA2, TPM4, BID, TSPAN2, CKS1B, ATOSB, DYNLT1, ZMAT2, PSEN1, PCED1B, PLA2G7, NECTIN4, TMEM92, GNG10, GALNT10, CD86, NOTCH3, SLCO3A1, IQCJ-SCHIP1, EFEMP1, LAP3, CEACAM5, FUT3, CENPF, CSTB, MMP9, MOXD1, HPN, PKP3, COL4A1, BACE2, TMEM204, SLAMF8, BAMBI, ADAM12, RP2, S100P, BIRC5, NPC2, CKMT1A, ATP6V1F, PGA4, MDK, DGAT2, BMAL2, TSKU, PDLIM5, PLAT, KRT19, MYH14, MBOAT2, RAB8A, CEMIP2, CD52, PSMG3, HMCN1, ALDOA, C5orf15, PIM2, CASP1, ITGA1, PODNL1, GIMAP4, H2AZ2, C14orf119, BPGM, DBNDD2, PRDX1, PGF, ACVR1, LRRC32, GRK5, BHLHE41, REEP3, F12, ECSCR, LAMA4, PGRMC1, ARPC4, CMTM7, PKDCC, MAGED2, HKDC1, MRPL14, SNAI1, TTYH3, SLC12A2, SDC4, OAS2, FBLN2, IFIT1, CAPN9, CAVIN1, SPTLC2, CFH, METRNL, H2AC6, LCN2, TIMM23, ESPN, CGREF1, EFEMP2, C1orf116, NPHS1, PROCR, PLIN5, CCL3, SESTD1, TGFB2, CXCL8, GCNT1, HSD17B14, ALDH2, PLAAT4, KLF2, MSR1, LIMS1, LGALS4, PLEKHA6, RALB, PDZD11, TMCO1, PHACTR3, MAN2B1, IHH, PTPRE, TPX2, MPZL1, ATP6V0D1, CLTC, SFN, PPP2R1A, TBCB, KCTD17, CD109, HLA-DQA2, ERO1A, SMIM15, CERCAM, CARD6, LIMA1, DPCD, TNFRSF12A, NAT14, SLC4A11, MAP2K3, CCN2, PAFAH1B2, PPY, IFI44, TMEM265, TWF2, SOD1, RPL39L, TXNDC9, RAB34, PPP1R2, CD9, MTCH2, PAM, KIRREL1, AKR1C2, PGK1, GBA1, APOBEC3G, AK4, CTSZ, EEIG1, ITPRIP, RAB5C, PRSS23, NTM, CLTB, ANXA5, RCN3, CKLF, EZR, SEMA3C, TXN, EPSTI1, MROH6, ITGB5, DOK4, MSLN, MEIS3, PCOLCE, SLC30A2, CTSS, CHIT1, MVP, ARHGAP15, MAPRE1, MFSD2A, FCER1G, PSMD14, KITLG, MAOB, VSIG2, PHLDA3, PRAP1, LAPTM5, HLA-E, CTTNBP2NL, RGS4, LPCAT2, CYCS, FKBP9, SCIN, ALOX5AP, PLEC, PNKD, PTP4A2, MAP1S, LOXL2, PNMA1, SYCN, SCO2, RAD21, VIM, EMP2, MRC1, CORO1C, THBS4, COX7A1, FTL, NCAPH, LBH, FAP, NES, RAC2, KCNK1, PTGIS, SPTSSB, ENTPD2, SLC17A9, TRAF2, COL1A1, CLIP3, TRAK1, PPP1R3B, ACTB, DBNL, REG1A, HLA-DPA1, HCCS, COCH, DGUOK, UNC93B1, FAT1, NDUFB2, HSPB1, GLIPR1, TMEM43, CYP27A1, AQP8, ZEB1, MATN3, FOXS1, TMC6, HMOX1, SGPP2, EFNB1, SNX12, SERPING1, FERMT1, PRAG1, H4C11, TMEM44, GDF10, RRM2, EMILIN1, MAP1LC3B, EDNRA, ARL6IP1, FERMT3, GPC1, RRAS, SUB1, STX6, BMP4, IGFBP7, ZNF185, C1QTNF3, HNRNPAB, NEDD9, GRP, TNFRSF6B, IFNAR2, CPXM2, FOXA1, STC1, FNDC1, GPX2, PDIA2, COL16A1, TMEM37, LIPG, BTN3A3, PFN1, BCL2A1, MILR1, SHISA5, PXDN, NET1, MMP7, SYT13, ERO1B, ANXA8, S100A9, SFRP2, LIPH, GPHA2, MXRA8, MFGE8, NAB2, EGR2, MIA, WWTR1, ECM1, TMED6, CRNKL1, SULF1, VDAC1, CNPY4, TMOD3, EMB, SULT2B1, MAP4K4, ARLN, APLP2, UXS1, MSC, TCEAL7, ITGB1BP1, RAB11A, PLXND1, SQLE, ETV7, CTSK, HLA-DQB2, VCAN, MS4A6A, DSE, CHST11, SNX6, AHR, NEK2, BPIFB1, RTL8C, KRT6B, CYP2S1, FOSB, COL15A1, PLAAT3, HLA-DOA, SLC44A2, DPEP1, TRIM15, TMEM176A, ACTR2, LAYN, LTBP1, THY1, PFKP, DCK, COX7A2, PPP4C, EIF4E, MMEL1, CDK2AP1, PLBD1, REG1B, TBC1D1, CAP1, LY86, ASPHD1, PPP1R18, PXN, NCK1, SERPINB9, CDS1, VAT1, ACSL5, GPNMB, SIPA1, IL13RA1, VSTM2L, MFSD6, EMP3, FAR2, FCGR2B, ELOVL5, EPS8L3, AIF1, SCARF2, CDC20, MR1, GSDMB, GNPDA1, CASK, IGF2, FABP3, CST1, IFI27, PLXDC1, HLA-DRB1, COL9A2, CBR3, SH3KBP1, EFCAB11, CLEC11A, RPE, BZW1, VMO1, THBS2, CDH11, CLRN3, CAPN8, OPTN, APCS, DKK1, NPC1L1, NUDT1, GPC6, NDUFA13, POF1B, CTSL, NMI, COL8A1, LHPP, ADCY7, WNT2, IGFBP4, ROBO1, MMP1, CD300A, SERPINF1, GPI, GSKIP, VEGFC, DNAJB1, RCN1, MSRB2, NHERF2, SAA2, TUBA1B, IFIT3, GNA15, TOR4A, ABLIM3, PRR5L, HNMT, LPAR5, GPX4, QPCT, EIF6, MISP, LSR, TSC22D1, GAL3ST4, PLCB3, CAPN5, FBLN1, FCGR3A, TGFA, CALM2, FYN, PRSS3, DNASE2, ARID5B, PCDH1, SERPINE1, GFPT2, SDC3, LMCD1, FCHO1, ALDH1B1, SFRP4, CTRL, HCK, CETN2, SLC2A3, SLC1A5, KDM5D, NDUFC2, ALDH3A1, FMNL3, LIME1, PKIA, ATP5MF, IER3, COTL1, ETFB, RCC2, SDS, BPNT1, TMEM50A, GAPDH, BHLHA15, ELOVL6, CD55, ARHGDIG, TMC5, ATP6V1D, COA6, ABI3, CAPNS1, SLCO4A1, SYTL2, TRIM69, LHFPL6, PFDN2, RND3, LAD1, NCF2, MELTF, SNRPB, ROR2, SPP1, ASS1, GRB2, BLOC1S1, ITGAV, IL10RA, FMNL1, PNLIPRP2, LAMC2, DACT3, LDLRAD4, VAV1, ITGA2, PSAT1, PSMB3, SECTM1, CPT1C, MCM3, RGS10, ROMO1, CDC42EP2, BCL10, PTBP3, RIN3, HLA-DRA, CA4, MUCL3, TIE1, CPNE7, COL4A2, OLFM4, CXCL6, LDHA, PRRX2, CDKN2D, SERINC2, DMBT1, EPCAM, HOXB5, SNRPF, AGR2, SYT11, SUMO1, AVPI1, C1S, ACY1, DYNC1H1, SEMA7A, SLC37A1, SCEL, TPPP3, ARHGAP30, SAMSN1, RUNX3, FPR1, MDFIC, CXCL13, GALNT4, AP1S3, SIRAL1, DLL4, CD68, PJA1, TAGLN2, DKK3, CX3CL1, BGN, SNCA, LAPTM4B, PROM2, CACNB3, PARP14, CTSD, B4GALT1, SAMD9, ARHGAP27, PDLIM3, NT5DC2, ZEB2, LY6D, PRRX1, TACSTD2, COL5A2, BNIP3L, TUBB4B, UBE2C, AP1S1, TNFRSF11B, PRSS1, LETM2, HAVCR2, BHLHE40, ARL4C, CPA2, CLDN4, IRAG1, IL1R2, SMG9, PLA2G15, UBD, S100B, CD53, MGP, PLAAT2, PKMYT1, TGIF1, G6PD, ACTN1, CDC42EP5, DSG2, RHBDD2, CD276, CAV2, VILL, TUBA1C, LDLR, S100A4, GIPC1, PLCB2, PLXDC2, CELA2A, YWHAZ, EXT1, ITM2C, CYBB, TUBB3, ACOT7, MAST2, GPR153, MX1, TBXAS1, MRC2, C1QTNF5, BTBD6, JAML, SERTAD3, TRIM54, EFNA4, MYL9, SLA, ZNF532, CSF1R, JUP, KRT6A, TAP1, CD79A, KCNN4, ADAM19, ERH, TRPV2, APOL3, GCHFR, ATOX1, ASAP2, MUC20, KIF26B, PRKACB, ARHGAP26, NCEH1, EVI2A, REG3A, ISG15, ORAI1, RPA3, TNFRSF10A, TGFB1, SERPINI2, TGFBI, MYH11, MS4A4A, NLRP1, SDR16C5, ELOB, PHB1, RNF128, PTTG1, CP, SLC5A1, LPCAT4, AKR7A3, HIGD1A, AMIGO2, ETS1, TFF2, RNASEH2A, GASK1B, KIFC1, NQO1, STOM, ADGRG1, NEDD8, CELA3A, WNT10A, ICAM1, MZB1, SLC22A3, CMTM6, CST2, VDR, CIAO2B, MSRB3, RTN2, GSTP1, HEPH, FEZ1, CYP1B1, TREM2, GRAMD1B, C1QTNF1, GLIS2, TMEM119, TSPAN5, ST6GAL1, MORF4L1, USH1C, CAPG, NR1I2, PPDPF, RHNO1, ACADL, ALDOC, NDUFB3, TBC1D2, TNC, UQCR11, CCL4L2, FAM20A, SPI1, CNN2, MSMO1, ADAM28, GLIPR2, GPSM3, PLEK, ARL14, FOLR1, COL3A1, ST3GAL4, CEACAM7, ANXA2, HMGB2, KRT16, CPVL, RAB7B, MMP14, COL22A1, NRG4, TINAGL1, PPIH, FOXQ1, LYPD3, GTF2A2, DDX60, ANXA3, SMIM22, CAMK2N2, PSMB8, UBE2S, STRA6, NOX4, MICALL2, PLEKHA4, GTF2IRD1, SERPINB8, DNAJA4, MAP7D1, KSR1, TCEAL9, COL17A1, FLYWCH2, RAB31, SRGN, SDCBP2, IL1RN, YWHAH, ATP5MG, SCNM1, PHC2, SPARC, PLPP4, PMEPA1, SLC16A4, FAM110A, CCDC3, LSM7, PTPRC, FYB1, ARPC3, RMI2, PSMC4, SELENOW, WIPF1, B4GALT4, MAT2B, LMNB1, ZNF267, FGD5, APOE, PLA2R1, NDC80, PLEKHG1, SLC40A1, PNMA2, CARD16, UBL5, PSENEN, COX6B2, GSTO1, HEXB, P2RX1, GP2, ANP32E, PPT1, BST2, VNN2, RAB32, ARL8A, TSPO, TMT1B, PLEKHA2, COL5A1, NECTIN2, HLA-DMA, CENPM, LPAR6, PDCD4, MICU1, RNASE6, CDK5, CDHR5, GREM1, MACROH2A1, CYB5B, P4HA3, CYB5R3, DRAP1, SCD, MYLK, POC1A, PKM, TPI1, GATM, BAG3, PSORS1C1, CDCA8, GRN, KIF20A, HYAL2, RARRES1, TNFRSF1A, XAF1, SPX, RNF145, CHMP1B, TOM1, LRP1, PDGFRB, ANLN, CUZD1, CSRP1, NAAA, HMGB1, NXT1, EVA1C, C3, RAP2B, MAT1A, SLC7A7, LYZ, SKAP1, APOL1, CD47, CPA1, HOXB2, WBP1L, FBLIM1, BLCAP, CPPED1, SPON2, SCPEP1, KRT15, CHST4, FAS, STK17B, OLFML2B, EPHB2, AOC1, MYL12B, FRMD6, NCF4, CD74, SHH, GOLM2, GJB5, ARPC2, MYL12A, HMGA1, PELI1, GGPS1, INHBA, CALD1, PRC1, HTRA1, PEPD, MNDA, LILRB4, AURKA, IL4R, CCL13, SLC45A3, GLI1, AZGP1, ATP6V1E1, CD3E, HAPLN3, VPS18, SULT1A4, LMNB2, PAIP2B, MMP11, GPR132, GSS, NFE2L1, COL7A1, ASPN, PODN, CELSR1, GBP4, TFPI, CEACAM1, GOLM1, YAP1, KIRREL2, MRPL47, GNG12, CNIH1, SLC39A1, SLC6A8, EVA1B, COL6A3, RAPGEFL1, PYCARD, LIX1L, CCL5, UGT1A10, S100A13, PDLIM4, SPC24, GSDME, SERPINA1, AXL, RELB, HRH1, CXCL14, GSK3B, CTRB2, TSPAN9, HIF1A, FMOD, TIPARP, PADI1, TAP2, SOX4, PTGER2, CAV1, FGFBP1, SERPINB5, TPSB2, IGSF9, CBS, ETHE1, SKIL, HLA-A, LEF1, GNB4, CRABP2, TFEB, DEPTOR, GPR183, ARHGAP45, STK24, CORO1A, RGS1, TWIST1, CLEC2B, NUF2, LAMP5, TMPRSS3, SEMA3F, MTPN, H2AZ1, ACE, PIM1, PDGFB, YWHAB, BTBD10, CCL21, CCDC80, TMPRSS4, KYNU, NPL, ZNF385A, MUC3A, GJB3, NAGA, TIPE1, NRP2, CXCL9, ICMT, CMTM3, TCN1, MAL2, CDKN2A, C11orf98, CALU, RHOG, ARRDC2, SPINT1, ZNFX1, BIRC3, OLFML1, BMP1, B3GNT3, STYK1, HMGN4, C1orf54, C1orf162, TFPT, ANXA10, H3-3A, LGMN, ATP6V0E1, COL1A2, ECM2, ITM2B, ITGB1, SHF, ELF4, TAFA5, BUB1, PGD, SRPX2, HHLA2
